Gene lists read by software from the paper's tables and supplementary files (Rummagene). Names were converted to human gene symbols, whatever the organism studied; row order is not kept.

Genes (12): ALDH6A1 SLC2A1 ERAP1 ADIPOQ PSMB8 PRKACA FABP4 GPX1 ERO1A CTBP1 SLC2A4 PSMB5
Column: 13287_2019_Article_1356.nxml--Gene
Caption: the molecular functions in ALE were binding, catalytic activity, and molecular function regulators (Fig. **2**)  Adipogenesis-related proteins identified in ALEHMFT1766AAMDCADIRFC1QCSULTA4PRKACGFTOAKT2HGSNID2MAPK14hCG_1993905

Genes (10): HGS NID2 AKT2 MAPK14 ADIRF FTO AAMDC PRKACG LRG1 C1QC
Column: 13287_2019_Article_1356.nxml--Gene_1

Paper: PMC6693269
